Paper: PMC13612223
Source: Rummagene, which extracts columns of genes from supplementary tables. Genes are given as human symbols even where the study used another organism, and not in the table's order.

Column: 41375_2026_3043_MOESM2_ESM.xlsx-Suppl_table_S5-GENE_SYMBOL
Genes (63): AGPAT3, AK2, ANKRD37, ARPC5L, ATP1B3, B4GALT5, BCAT1, BCL7B, CALR, CAST, CEBPG, CHST11, CKS2, CRKL, CUL1, DPH3, DPYSL2, DUSP14, F8A2, FTL, HTRA2, IFITM1, INPPL1, ITFG1, JAKMIP1, KCNAB2, KPNA3, KSR1, LARP1, LPCAT4, MCMBP, MLLT1, MRPL17, MRPS5, MTHFD2, NUTF2, OAZ1, P4HB, PGAM1, POMP, PPP4R1, PSAT1, PSMB9, RGS19, RNF166, SEC22B, SIAH2, STOM, SURF4, SUZ12, TAF10, TAP1, TAP2, TBC1D31, TIMM8B, TMEM11, TPD52L2, TTL, TXLNA, UBE2L6, VASP, YIF1A, YWHAH

Column: 41375_2026_3043_MOESM2_ESM.xlsx-Suppl_table_S5-GENE_SYMBOL_1
Genes (16): ANKRD29, ANKRD53, ARHGEF18, BACH2, BANK1, CDH1, CNTN4, DENND5B, IGFBP3, LEF1, MRAP2, NFATC1, PARD3B, UGT8, ZNF518B, ZNF563

Column: 41375_2026_3043_MOESM2_ESM.xlsx-Suppl_table_S8-SYMBOL
Genes (418): AATF, ABCC1, ABCC6, ABCF1, ABHD16A, ABR, ACACA, ADAM18, ADAM32, ADI1, AGER, AGK, AKT3, AP2A2, APBA2, APOBEC3A, APOD, APOL5, ARHGAP11A, ARHGAP11B, ARHGAP23, ARHGAP27, ARHGAP39, ARHGEF10, ARHGEF26, ARMC10, ASB2, ATAT1, ATF6B, ATP8A2, AZU1, BAG6, BANF2, BDH1, BDP1, BFAR, BMERB1, BTBD7, BTG3, BTNL2, C14orf180, C2, C6orf136, C6orf15, CARS1, CATSPERB, CCDC125, CCDC166, CCDC197, CCHCR1, CCL5, CDC42EP5, CDHR5, CDIP1, CDK7, CEP170, CEP20, CEP72, CES1, CES5A, CFD, CHGA, CHRNA7, CISD3, CLK2, CLN8, CLPTM1L, CNOT3, CNTNAP2, COL11A2, COL4A2, CORO7, COX8C, CPEB1, CRHR1, CRIM1, CRK, CTDP1, CTSO, CWH43, CXXC1, CYFIP1, CYP2D7, DAB2IP, DAXX, DDR1, DDX39B, DEAF1, DECR2, DEFB115, DENND11, DERL3, DHX16, DLG5, DLGAP2, DNAH10, DNAJA3, DNAJC28, DOC2B, DPP10, DSEL, DUSP14, DUSP8, DXO, DYNLT2, EEF1D, ENTREP2, EPHB6, EPOP, EPS8L1, ERICH1, EXOC1L, FAM120B, FAM181A, FAM20C, FAM240C, FAN1, FCAR, FKBPL, FLOT1, FMN1, FRG2, G6PC2, GABBR1, GARRE1, GATAD2B, GGNBP2, GOLGA6L1, GOLGA6L10, GOLGA8G, GOLGA8J, GOLGA8O, GP6, GPI, GPR20, GPSM3, GPX4, GPX5, GSTT4, GTPBP6, HCN3, HERC2, HLA-A, HLA-DMB, HLA-DOA, HLA-DRA, HLA-E, HLA-F, HLA-G, HMOX2, HRAS, HS3ST6, HSPA1L, IFNGR2, INTS3, IQSEC3, IRF7, ITPK1, KANSL1, KCNH1, KCNIP4, KCNJ2, KCNQ1, KCNQ2, KIF26B, KIF5C, KIFC1, KIR2DL1, KLF13, KRT12, KRT33A, KRT40, KRTAP29-1, KRTAP3-1, KRTAP5-2, KRTAP5-5, KRTAP5-6, LAIR1, LAIR2, LENG8, LENG9, LILRA6, LMNTD2, LOC101930434, LOC112267908, LOC128966684, LPCAT1, LRRC37A, LRRC37A3, LRRC56, LSM14A, LSM2, LSS, LST1, LUZP2, LY6H, LY6L, LY6S, LYZL6, MAP3K14, MAPT, MARCHF8, MARF1, MARVELD2, MATN1, MBOAT7, MCCC2, MCTP1, MDC1, MEGF11, METRNL, MGAM, MGAM2, MIF, MMEL1, MMP11, MMP28, MOG, MRM1, MRPL45, MSH5, MSRB1, MTMR10, MUC2, MUC20, MUC21, MUC4, MUC6, MUCL3, MYH11, MYOM2, MYT1, NCF4, NCR1, NCR3, NDE1, NDUFA6, NEU1, NEU4, NKD2, NLRP2, NOMO1, NOSTRIN, NOTCH4, NPIPA1, NPIPA7, NSF, NSMCE3, NTAN1, NXN, OCA2, OCLN, OR11A1, OR13A1, OR14J1, OR8J2, OSBPL11, OSCAR, OTUD7A, PAM16, PANK4, PARN, PATL2, PCGF2, PCMTD2, PHRF1, PIAS4, PIP4K2B, PIWIL1, PLA2G10, PLCH2, PLEKHM1, PLPPR1, POMZP3, PPP1R10, PPP2R3B, PPP4R4, PRAMEF18, PRAMEF27, PRAMEF5, PRH1, PRIMA1, PRKCZ, PROP1, PRPF8, PRR3, PRRC2A, PRSS1, PRTN3, PSMB1, PTDSS2, PTP4A3, PTPRC, PTPRK, PTPRN2, PUF60, PVALB, QTGAL, RAB11FIP3, RASSF7, RBFOX2, RDH13, RIMBP2, RING1, RNH1, RPH3AL, RPP21, RPS15A, RPS17, RPS9, RTP5, RXFP3, SALL3, SAMSN1, SBNO2, SCAND3, SCARF1, SCGB1C2, SCRIB, SDCCAG8, SEC14L1, SERPINF2, SHOX, SINHCAF, SKA1, SKIC2, SLC12A7, SLC2A11, SLC39A11, SLC43A2, SLC44A4, SLC5A8, SLC67A1, SLC6A3, SMARCB1, SMDT1, SMIM40, SNTB2, SNTG2, SNX5, SOCS7, SOFU1, SPANXN4, SPATA31C2, SPATC1L, SPMAP1, SRCIN1, SYNGAP1, SYNRG, TADA2A, TAF15, TAF4, TAF9, TAMM41, TAP1, TAP2, TARM1, TAS2R10, TAS2R31, TAS2R43, TBC1D3F, TBCD, TC2N, TCF20, THEMIS, TJP1, TLCD2, TMEM121, TMEM242, TMEM255B, TMEM50B, TMPRSS11E, TNFRSF14, TNXB, TPO, TPTE, TRAPPC12, TRARG1, TRIM10, TRIM15, TRIM26, TRIM27, TRPM1, TSBP1, TSEN34, TTC34, TTYH1, TUBB, TUBGCP3, TUBGCP5, UBD, UBR7, UNC79, UTP4, VARS1, VASN, VPS52, VSTM1, WDR46, WDR81, WHR1, WNT3, YTHDC1, YWHAE, ZBTB12, ZC3H3, ZFP57, ZNF100, ZNF251, ZNF280A, ZNF280B, ZNF311, ZNF430, ZNF623, ZNF676, ZNF707, ZNF729, ZNF85

Column: 41375_2026_3043_MOESM2_ESM.xlsx-Suppl_table_S9-SYMBOL
Genes (1334): A2M, AADAC, ABCA3, ABCA8, ABCC4, ABHD12B, ABLIM2, ABTB3, ACACB, ACER1, ACHE, ACKR3, ACO2, ACOT7, ACSF2, ACSL3, ACTL8, ACTR6, ADAM11, ADAM19, ADAMTS12, ADAMTS6, ADAMTS9, ADARB2, ADCK1, ADCY2, ADCY5, ADCY9, ADGRA1, ADGRB1, ADGRL4, ADORA2A, ADSS1, AFAP1, AFF3, AFG1L, AGAP3, AGFG1, AGMO, AGO4, AHCY, AHDC1, AIG1, AKAP11, AKAP12, AKAP14, AKAP7, AKR1B10, ALAD, ALDH3A1, ALDH4A1, ALKBH5, ALPI, AMPH, AMY1C, ANAPC7, ANGPT1, ANK2, ANKFY1, ANKRD30B, ANKS1B, ANO1, ANO6, AP2A2, AP4S1, APBB2, APLNR, APOF, APOH, APP, APTX, ARF1, ARHGAP12, ARHGAP19, ARHGAP39, ARHGEF33, ARL13A, ARL4C, ARL4D, ARPC2, ASS1, ASTN2, ATF7IP2, ATP11A, ATP12A, ATP2A1, ATP2C2, ATP5F1C, ATP5PF, ATP6V0A4, ATP6V1B2, ATP8A2, ATP9A, ATRX, ATXN10, ATXN7L2, AUTS2, AXIN2, B4GALNT3, BARD1, BASP1, BATF3, BBLN, BCAR3, BCAS3, BCKDHB, BCL2L11, BCOR, BEND4, BFSP1, BICD1, BIRC6, BLMH, BLOC1S4, BLTP2, BMPER, BPIFB2, BPNT2, BRD1, BRDT, BRF1, BRINP1, BTNL9, C10orf105, C10orf67, C10orf90, C11orf96, C1GALT1C1, C1QB, C1QL3, C1orf202, C2orf42, C8orf58, C8orf90, CA12, CA5A, CABLES1, CACNA1B, CACNA1C, CACNA2D3, CACNB3, CACNG2, CACNG6, CALCOCO2, CALHM2, CALN1, CAMK2B, CAMLG, CAP1, CARD11, CARM1, CARMIL2, CASZ1, CAT, CAVIN1, CBFA2T3, CBX2, CCDC137, CCDC178, CCDC185, CCDC194, CCDC195, CCDC3, CCDC30, CCDC57, CCDC83, CCDC88C, CCND2, CCND3, CD180, CD300LG, CD70, CD83, CD96, CD99, CDC27, CDC42EP1, CDCA7, CDCA7L, CDH13, CDH18, CDH2, CDH20, CDH9, CDK12, CDK14, CDK2AP1, CDKAL1, CDKN2C, CDPF1, CDYL, CEACAM1, CEACAM3, CELA3A, CELA3B, CELF2, CELF5, CELF6, CELSR1, CEP112, CEP164, CEP170B, CEP295, CEP41, CERCAM, CETP, CFAP298-TCP10L, CFAP418, CFAP74, CFAP92, CFAP97D1, CGNL1, CHCT1, CHD5, CHD7, CHD9, CHMP1B, CHRDL2, CHRM3, CHRNA4, CHRNA6, CHST15, CHST5, CHST6, CIB2, CIMAP1B, CIMIP1, CLASP2, CLBA1, CLDN14, CLDN34, CLEC20A, CLEC3A, CLIC4, CLINT1, CLIP1, CLIP3, CLMP, CLNK, CMKLR2, CNBD1, CNGA1, CNKSR3, CNNM2, CNNM4, CNOT6, CNTN2, CNTN5, CNTNAP2, CNTNAP3B, CNTNAP5, COA8, COL23A1, COL26A1, COL2A1, COL4A2, COL4A4, COL5A1, COL6A2, COLEC11, COMT, CORO2B, COTL1, COX4I1, CPSF4L, CPXM2, CRACDL, CREB5, CRLF2, CROCC, CROCC2, CRYBB3, CRYGC, CSMD1, CSNK1E, CSNK1G2, CSNK2A2, CSPP1, CSTB, CSTF2T, CSTPP1, CTH, CTIF, CTNND2, CTRB1, CTTN, CUEDC1, CUL1, CUX1, CXorf51B, CYFIP1, CYLC2, CYP4V2, CYRIA, CYRIB, DAB1, DACH2, DBNL, DBR1, DCAF1, DCAF12L2, DCAF4L2, DCAKD, DCC, DCLK3, DCTD, DDB1, DDX10, DDX42, DDX6, DEFB115, DEFB131A, DEFB136, DENND2B, DENND3, DGLUCY, DIAPH3, DIP2B, DIPK1B, DIPK2A, DIS3L2, DKC1, DLG1, DLG2, DLGAP5, DMRT1, DMXL1, DNAAF1, DNAH17, DNAH6, DNAH7, DNAJC11, DNAL1, DNMBP, DNMT1, DNMT3A, DOCK5, DOHH, DOK5, DOK6, DPF3, DPP6, DPP8, DPY19L4, DPYS, DPYSL2, DRC11, DRC3, DSC2, DSCAM, DSCAML1, DSE, DUOX1, DVL2, DYNC1LI2, DYNC2I2, DYNC2LI1, DZIP1L, E2F2, EBF2, ECHDC3, EDA, EDAR, EDNRB, EFHD2, EFNB1, EGFR, EHMT1, EIF3D, EIF4ENIF1, EIF4G1, EIF4G3, EIPR1, ELAC2, ELFN1, ELP2, EMB, EMCN, EML4, ENOX1, ENPP1, ENTREP2, EOMES, EP400, EPB41, EPB41L4B, EPHA1, EPHA4, EPS15L1, ERBB4, ERC1, ERCC1, ESS2, EVA1C, EVC2, EVI5, EVPL, EXOC1, EZR, F2, FAF2, FAM135B, FAM149A, FAM151B, FAM171A1, FAM227A, FAM53A, FAM81A, FAM90A10, FAM9B, FANCA, FANCE, FANCI, FANK1, FAR2, FARP1, FAT3, FBL, FBXL13, FBXL20, FBXO10, FBXO25, FBXO3, FEM1C, FERMT2, FERRY3, FES, FGD1, FGD4, FGF1, FGF13, FGF6, FGFR1, FIGNL2, FLT1, FMN2, FNDC3B, FNTB, FOCAD, FOXE1, FOXK2, FOXM1, FOXO6, FOXP1, FOXP2, FRMD3, FRMD4A, FRMD5, FRMPD4, FRY, FSTL5, FUS, FUT8, GABBR2, GADD45B, GALNT6, GALNT9, GAPVD1, GARIN2, GAS7, GATD1, GDPD5, GET1, GHITM, GIGYF2, GIPR, GJA1, GJA5, GJA8, GJB6, GJD3, GLDC, GLI2, GLIPR2, GLIS1, GLP1R, GLRA1, GMPR, GNAO1, GNAT3, GNB3, GOLGA6L7, GOSR1, GPATCH1, GPCPD1, GPHN, GPHRB, GPIHBP1, GPLD1, GPR149, GPR55, GPR63, GPR75-ASB3, GPRIN2, GPX4, GREB1, GRIN2D, GRK4, GRK5, GRM4, GSC, GSDME, GSTP1, GTSF1L, H3-5, HABP2, HAPLN4, HDAC11, HDAC4, HDAC5, HELB, HELZ2, HERC1, HFM1, HIP1, HIVEP1, HMGN2, HMX1, HNRNPA1L2, HRH1, HS3ST3A1, HSF2BP, HSPA12A, HSPA13, HTRA3, HTT, HUS1, HUS1B, HYAL1, ID1, IFFO2, IFI16, IGDCC3, IGSF21, IGSF22, IGSF5, IGSF9B, IL2, IL20RB, IL22RA1, IL37, IL3RA, INO80, INPP4A, INSM1, INSR, INTS9, IPO5, IPO7, IQCE, IQGAP1, IQGAP2, IQSEC1, IRF2, IRX1, ISM2, ITFG1, ITGAX, ITGB5, JAK1, JAK2, JAKMIP3, JAZF1, JCAD, JPH3, JPH4, JUP, KANK4, KANSL3, KAZN, KCNAB2, KCNF1, KCNIP1, KCNIP4, KCNJ18, KCNN4, KCNQ1, KCNQ5, KCNU1, KCNV1, KDM2B, KHDRBS3, KIAA0513, KIAA1217, KIAA1586, KIF13A, KIF16B, KIF26A, KIF7, KLF10, KLF4, KPNA1, KRABD3, KRR1, KRT76, KRT77, KRT85, KYNU, LAMA2, LANCL2, LARGE1, LARP4B, LAT2, LBX2, LDB2, LDHD, LDLRAD4, LDLRAP1, LEUTX, LGSN, LHX2, LIMD1, LIN52, LINGO1, LMTK2, LMX1B, LOC101929614, LOC105376722, LOC112268044, LOC124902436, LOC124902561, LOC124907996, LPAR3, LPP, LRMDA, LRP2, LRP6, LRPPRC, LRRC19, LRRC43, LRRC57, LRRC66, LRRC74B, LRRFIP1, LTBP4, LTO1, LUC7L, LUC7L2, LYPD8, LYRM1, MACF1, MAD1L1, MAGEC2, MAGED1, MAGI1, MAML3, MAN1B1, MANF, MAOA, MAP2K1, MAP3K10, MAP6, MAPK1, MARK3, MAST2, MAT2B, MBOAT2, MBP, MCF2L, MCF2L2, MCUR1, MEAK7, MECOM, MECP2, MED12L, MED13L, MED6, MEGF6, MEGF8, MFAP3L, MGAT3, MIA2, MICAL2, MIDEAS, MIMS2, MINAR1, MINDY3, MISO1, MLLT10, MMACHC, MMP15, MMP17, MMP27, MMUT, MND1, MOB1A, MPEG1, MPZL1, MRGPRE, MRGPRG, MROH1, MRPL11, MSANTD5, MSRB3, MSX1, MT1A, MTCH1, MTCH2, MTOR, MUC2, MVP, MYL2, MYO15A, MYO6, MYO9B, MYOM2, MYT1L, N4BP2, NAA40, NACC2, NADSYN1, NAIF1, NANOGNB, NAP1L3, NAV3, NBEA, NBPF3, NBPF4, NCALD, NCAM1, NCAM2, NCOR1, NCOR2, NDNF, NDRG2, NDST4, NDUFAF1, NDUFS2, NDUFS5, NEBL, NECTIN2, NEDD4L, NEDD9, NEK6, NEO1, NETO2, NEURL1, NEURL1B, NEUROD1, NF1, NFASC, NFIX, NFKB1, NHSL2, NIM1K, NINL, NKAP, NLRP1, NME1, NMNAT2, NOBOX, NOC3L, NOL4L, NONO, NOP16, NOPCHAP1, NOTCH3, NOXA1, NPAS2, NPAS3, NPRL3, NPS, NPTX1, NR1D2, NR5A2, NRBP2, NRROS, NRXN3, NSG1, NSMCE2, NSUN5, NT5C2, NTM, NTN1, NTN5, NTRK3, NUAK1, NUB1, NUBPL, NUDT18, NUP155, NUP205, NXNL1, NXNL2, NXPH3, OAT, OBP2B, ODAD4, ODF2, OGFOD3, OGN, OPTC, OPTN, OR10AD1, OR1L4, OR2AG2, OR2Y1, OR5D18, OR5M11, OR6J1, OR7C2, OR9Q1, OSBPL10, OSBPL8, OSTM1, OTOP1, OTUD6A, OTX1, OXR1, PACRG, PACSIN2, PADI2, PADI6, PAFAH1B2, PAK5, PAK6, PANK2, PAPSS2, PAQR5, PARK7, PATJ, PAX1, PBX1, PBX4, PCCA, PCDH19, PCDH8, PCDHB8, PCDHGC4, PCID2, PCNT, PCNX1, PCP4, PDE1C, PDE3B, PDE4C, PDE8A, PDIA5, PDP1, PDPN, PDS5B, PELP1, PER1, PERCC1, PGBD5, PGD, PGF, PHACTR1, PHF20L1, PHF7, PHGDH, PHLDB1, PHLPP1, PHOSPHO2-KLHL23, PIEZO2, PIF1, PIGL, PIGZ, PIK3R2, PIK3R3, PITPNC1, PKNOX2, PLAAT2, PLAUR, PLB1, PLBD1, PLCG2, PLD1, PLEKHA4, PLEKHA7, PLEKHG3, PLPP4, PLXNA2, PLXNA4, PNRC1, POLD4, POLR1A, POMGNT1, POMK, POU2F2, POU4F2, POU6F1, PPARGC1B, PPEF1, PPL, PPM1L, PPP1R42, PPP2R2B, PPP2R2C, PPP2R2D, PPP3CC, PPP5C, PPP6R2, PRAMEF2, PRDM16, PREPL, PREX1, PRKCH, PRKCZ, PRKDC, PRKG1, PRKN, PRKX, PRORP, PROSER2, PRPF18, PRPF3, PRPH, PRR35, PRRX1, PRUNE2, PSMB11, PSMD6, PSMF1, PSPC1, PSPH, PSTPIP2, PTBP3, PTCD1, PTCH1, PTCRA, PTGIS, PTGS2, PTH1R, PTK2B, PTPDC1, PTPN1, PTPN23, PTPRA, PTPRD, PTPRJ, PTPRM, PTPRO, PTPRS, PUS7L, PWWP3A, PXDC1, PXMP4, PXN, QDPR, QTGAL, R3HCC1, R3HDM2, RAB40C, RABGAP1L, RAF1, RAI14, RALGPS1, RAMP3, RAPGEF1, RARB, RASA2, RASGRF2, RASGRP3, RASSF10, RASSF5, RAVER2, RBFOX1, RBM19, RBM20, RBM22, RBM24, RBM33, RBMX, RBPMS, RCN1, RCOR1, RCOR3, RELL1, RESF1, RFX8, RFXAP, RGPD8, RGS6, RHOB, RHOBTB1, RHOF, RHOH, RIMBP2, RIN1, RLN3, RMP64, RNF126, RNF130, RNF138, RNF182, RNF19A, RNF32, RP1L1, RPAP2, RPH3A, RPS15A, RPS6KB2, RPTOR, RREB1, RRM2, RRP1B, RSF1, RSL1D1, RTL6, RUFY3, RUNX1, RXFP1, RYR2, S100A11, SALL4, SARDH, SARS1, SASS6, SCAI, SCAMP2, SCAP, SCN5A, SCYGR1, SEC11A, SEC13, SEC24C, SEC31A, SEC61G, SEL1L, SEMA3E, SEMA4D, SEMA6D, SENP1, SENP6, SEPTIN10, SEPTIN6, SEPTIN9, SETD2, SETMAR, SFI1, SFMBT1, SFRP1, SFSWAP, SGCZ, SH3D19, SH3KBP1, SH3PXD2B, SH3TC1, SHOX, SIGMAR1, SIM2, SIX2, SKAP1, SLC10A3, SLC15A3, SLC15A4, SLC17A1, SLC17A2, SLC19A2, SLC1A5, SLC22A23, SLC25A10, SLC25A19, SLC25A20, SLC2A3, SLC2A4RG, SLC35A3, SLC35D2, SLC37A1, SLC37A2, SLC38A12, SLC38A6, SLC41A3, SLC45A3, SLC4A7, SLC52A3, SLC6A17, SLC6A18, SLC8B1, SLC9A2, SLCO3A1, SLCO4C1, SLIT2, SLITRK1, SLITRK6, SLMAP, SLX9, SMOC2, SMPD3, SMUG1, SMYD3, SNCAIP, SNN, SNX14, SNX9, SORBS2, SOX5, SP4, SPACA3, SPARC, SPATA21, SPDYE4, SPON1, SPP2, SPRED2, SPRING1, SPTLC1, SQSTM1, SREBF2, SRPK3, SRRM4, SRRM5, SS18, SSBP2, SSU72, ST3GAL2, ST6GAL1, ST6GAL2, STAM, STARD13, STAT1, STAU2, STK11, STOX2, STPG1, STRC, STRN4, STX19, STX1B, STX8, STYXL2, SUGCT, SUGP1, SULT2B1, SUMO2, SUPT5H, SUSD1, SUSD4, SV2C, SVIL, SYN2, SYNE2, SYNJ1, SYT12, SYT13, TAB3, TACC1, TAF2, TAF4B, TANGO2, TANGO6, TARDBP, TASOR, TBC1D1, TBC1D16, TBC1D22A, TBC1D25, TBC1D32, TBX4, TCAF1, TCF15, TCF4, TCF7L2, TCTN2, TECPR2, TECR, TECRL, TEF, TEP1, TERB1, TESC, TEX11, TEX2, TEX26, TF, TFDP1, TGFBR3L, TGM6, THADA, THOC2, THY1, TIAM1, TIMELESS, TIMP3, TJP3, TLDC2, TLE3, TLK2, TLL1, TM4SF5, TMC7, TMEM106B, TMEM108, TMEM120B, TMEM132D, TMEM165, TMEM18, TMEM184B, TMEM204, TMEM255B, TMEM26, TMEM270, TMEM38B, TMEM39A, TMEM65, TMEM9, TMPRSS4, TMSB4X, TMTC4, TNFRSF18, TNFRSF1B, TNFRSF21, TNFSF11, TNFSF9, TNKS, TNS3, TOB2, TOP3A, TOP3B, TOR3A, TOX2, TP53BP2, TPCN1, TPSD1, TPST2, TPTE2, TPX2, TRA2B, TRAPPC10, TRAPPC9, TRERF1, TRHR, TRIM48, TRIM64C, TRIP12, TRMT61A, TRNAU1AP, TRPV1, TRPV3, TSPAN17, TSPAN18, TTC28, TTLL12, TTYH3, TVP23B, TXN2, UBA2, UBAP2, UBB, UBE2E1, UBE2E2, UBE2G2, UBE2QL1, UBE2V2, UBE2Z, UBE3C, UBE4B, UBR5, UHRF1, UMPS, UNC13C, UNCX, UPF1, URI1, USF2, USP17L17, USP17L28, USP17L7, USP31, USP32, UTP15, UTRN, VBP1, VGLL4, VMP1, VPS13D, VSX2, WDFY4, WDR37, WDR43, WDR53, WDR70, WFS1, WIPI1, WIZ, WLS, WWOX, XPNPEP1, XPO1, XTBD1, XXYLT1, YJU2B, YY1, YY1AP1, ZAN, ZBED1, ZBTB16, ZBTB40, ZC3H11B, ZC3H12C, ZC3H14, ZC3H7B, ZC3H8, ZCCHC3, ZDBF2, ZFAND3, ZFAT, ZFHX3, ZFHX4, ZFP37, ZFP62, ZFY, ZFYVE26, ZHX2, ZMAT3, ZMIZ1, ZMYM5, ZMYND12, ZNF143, ZNF304, ZNF33A, ZNF354C, ZNF398, ZNF41, ZNF423, ZNF516, ZNF518A, ZNF519, ZNF544, ZNF561, ZNF564, ZNF611, ZNF618, ZNF679, ZNF680, ZNF709, ZNF716, ZNF839, ZNF850, ZNHIT6, ZRANB1, ZSCAN32, ZYG11A
